Paper: PMC11506360
Source: Rummagene, which extracts columns of genes from supplementary tables. Genes are given as human symbols even where the study used another organism, and not in the table's order.

Column: biomimetics-09-00603.nxml-Table_A9-No; biomimetics-09-00603.nxml-Table_A10-No; biomimetics-09-00603.nxml-Table_A11-No; biomimetics-09-00603.nxml-Table_A12-No
Genes (10): F12, F2, F8, F10, F7, F5, F11, F9, ATP5PF, F3

Column: biomimetics-09-00603.nxml-Table_2-Type
Genes (7): F8, F7, F10, F12, F3, F11, F5
